Paper: PMC9528698 (part 30 of 51)
Source: Rummagene, which extracts columns of genes from supplementary tables. Genes are given as human symbols even where the study used another organism, and not in the table's order.

Column: NIHMS1835045-supplement-Supp_table_16.xlsx-control_TTN-Gene
Genes (1727): A4GALT, AAGAB, ABCC2, ABCF3, ABT1, ACADVL, ACAT2, ACE2, ACP2, ACSBG2, ACSL4, ACSM5, ACTB, ACTG1, ACTN1, ACVRL1, ADA, ADAMTS1, ADAMTS14, ADAMTS19, ADAMTS4, ADAMTS7, ADAMTS9, ADAMTSL2, ADCY10, ADCY3, ADCY5, ADGRB3, ADGRE5, ADH1B, ADIRF, ADM, ADRM1, AEN, AGBL1, AGBL5, AGPAT1, AGPAT2, AIF1L, AIFM2, AKR1B1, AKR1C1, AKR1C2, AKR1C3, ALDH1A3, ALG1L2, ALG2, ALG3, ALKBH2, ALKBH6, AMPD1, AMPD2, AMPD3, ANAPC11, ANAPC13, ANAPC15, ANAPC2, ANGPTL1, ANGPTL2, ANGPTL4, ANKRD33B, ANKRD35, ANKRD37, ANKRD55, AP1S1, AP2S1, APEX1, APH1A, APLNR, APMAP, APOD, APOE, APOL1, APOL3, APOL6, APOO, APRT, AQP7, ARAF, ARAP3, ARF1, ARF4, ARF5, ARF6, ARFIP2, ARFRP1, ARHGAP29, ARHGDIA, ARHGEF3, ARID3A, ARL1, ARL16, ARL4D, ARL6IP4, ARLN, ARMCX3, ARPC1B, ARPC5, ARPC5L, ARRB2, ARSA, ARSB, ART3, ASB6, ASIC2, ASS1, ATF4, ATG101, ATP13A1, ATP1A2, ATP1B3, ATP2C2, ATP5F1D, ATP5F1E, ATP5MC1, ATP5ME, ATP5MG, ATP5MJ, ATP5MK, ATP5PD, ATP6AP1, ATP6AP2, ATP6V0B, ATP6V0D1, ATP6V1F, ATP6V1G1, ATRAID, ATXN7L3, AUP1, AURKAIP1, B2M, B4GALT3, BAD, BAG1, BAHCC1, BAMBI, BANF1, BANK1, BAP1, BAX, BCAR3, BCKDK, BCL3, BCL9L, BGN, BHLHE40, BICDL1, BIN1, BIN3, BLVRB, BMPER, BMX, BOLA3, BOP1, BORA, BPGM, BRIX1, BRK1, BRMS1, BSG, BTF3, BTG1, BUD31, BZW1, BZW2, C11orf24, C11orf96, C12orf57, C14orf180, C17orf58, C19orf18, C19orf53, C1QBP, C1QTNF1, C1R, C1S, C1orf122, C1orf174, C3, C6orf132, C7, C8orf33, C8orf34, CA1, CA3, CACNA2D3, CACNB1, CACNB2, CALHM2, CALM3, CALR, CALU, CAMK2G, CANX, CARD19, CARHSP1, CATSPERB, CAVIN1, CAVIN3, CBFA2T3, CBR1, CBX3, CBX6, CCBE1, CCDC107, CCDC124, CCDC178, CCDC69, CCDC71, CCDC85B, CCDC97, CCL11, CCL2, CCN1, CCNG1, CCT2, CCT3, CCT5, CCT6A, CCT8, CD151, CD164, CD248, CD2BP2, CD38, CD63, CD82, CDC26, CDC37, CDC42EP1, CDC42EP2, CDC42EP4, CDH18, CDH4, CDIPT, CDK16, CDK18, CDK2, CDK2AP2, CDKL4, CDKN3, CDO1, CEACAM19, CEBPB, CEBPD, CELF4, CEMIP2, CENPO, CENPX, CEP85, CERS2, CERS3, CFAP161, CFAP299, CFAP77, CFAP97, CFD, CFL1, CHCHD1, CHCHD5, CHI3L1, CHI3L2, CHL1, CHMP2A, CHPF2, CHRAC1, CHRD, CHRDL2, CHRM2, CHST11, CHSY1, CIAO2B, CIMAP1B, CISD3, CKAP4, CLEC12A, CLIC1, CLNK, CLP1, CLPP, CLTB, CLUH, CLVS1, CNN2, CNP, CNTN3, CNTN5, CNTNAP2, CNTNAP5, COA3, COA7, COASY, COCH, COL15A1, COL23A1, COL27A1, COL6A1, COL6A2, COL9A3, COPS6, COPS8, COPS9, COQ10B, CORO1B, COX5A, COX5B, COX6C, COX7A2, COX7C, COXFA4L2, CPNE9, CREB3, CREG1, CRIP2, CS, CSDC2, CSF1, CSF1R, CSKMT, CSMD1, CSRP1, CSTF2T, CTSA, CTSC, CTSL, CUTA, CWC15, CWC25, CXCL1, CXCL12, CYB561A3, CYB5A, CYB5R1, CYBA, CYC1, CYFIP2, CYGB, CYP4Z1, DACH2, DAD1, DAP, DARS2, DAXX, DAZAP2, DBI, DBN1, DCAF13, DCC, DCDC1, DCTN6, DDAH2, DDIT3, DDOST, DDX20, DDX21, DDX39A, DEGS1, DERL2, DGKG, DHRS7, DLK1, DMAC2, DNAAF2, DNAH17, DNAH2, DNAJA1, DNAJB1, DNAJB2, DNAJB9, DNAJC8, DNMT1, DNPEP, DNPH1, DOCK2, DOHH, DOK1, DPAGT1, DPF3, DPM2, DPM3, DPP10, DPP7, DRAP1, DRC11, DRC2, DSCAM, DTX1, DTX3, DUS3L, DUSP1, DXO, DYNLL1, DYNLT3, E2F4, EBNA1BP2, EBP, EDC3, EDF1, EDNRB, EEF1A1, EEF1B2, EEF1D, EEF2, EEF2KMT, EFCAB3, EFEMP1, EFNA1, EGR1, EGR3, EHD1, EHD2, EID1, EIF1, EIF1AX, EIF2B2, EIF2B4, EIF2S2, EIF3G, EIF3I, EIF4A1, EIF4A2, EIF4A3, EIF5A, ELANE, ELL, ELOB, ELOC, ELOF1, ELOVL1, ELOVL5, EMC10, EMC4, EMC6, EMC7, EMCN, EMD, EMID1, EMILIN1, EML3, EMP3, ENG, ENO1, ENTPD1, EPAS1, EPHA6, EPHB1, EPHB6, EPHX1, EPS8L2, ERGIC3, ERH, ESR2, ESRRA, ESRRB, ETS1, ETS2, EVA1A, F2RL1, F3, FAAP20, FABP4, FABP5, FADS1, FADS2, FADS3, FAIM2, FAM107A, FAM174C, FAM184A, FAM227B, FAM32A, FAM50A, FANCA, FANCD2, FARSA, FASN, FASTKD4, FAU, FBL, FBLIM1, FBLN1, FBXL15, FBXO44, FBXW5, FGF10, FGF7, FGFR4, FHIP1A, FHL3, FHOD1, FIBP, FICD, FIS1, FKBP14, FKBP2, FLAD1, FLNB, FLOT1, FLT3, FMN2, FMNL1, FOSL1, FRMD3, FST, FSTL5, FTH1, FTL, FTSJ3, FUCA2, FUOM, FXYD5, FYRD1, G0S2, G6PC3, G6PD, GABRA3, GADD45B, GADD45G, GADD45GIP1, GALNTL6, GAPDH, GAS1, GAS6, GBE1, GBP1, GCNT2, GFER, GFUS, GGT5, GLA, GLIS2, GLMP, GLOD4, GMPPB, GNAO1, GNB2, GNL2, GNL3, GPAA1, GPAT3, GPATCH4, GPC1, GPC5, GPR156, GPRC5A, GPS2, GPX3, GPX4, GPX8, GRAMD1B, GRID1, GRID2, GRIK1, GRIN3A, GRINA, GRWD1, GSE1, GSPT2, GSR, GSS, GSTK1, GSTM4, GSTP1, GTF2F1, GTF2IRD1, GTF3C6, GUCY1A1, GUK1, GYPC, GZF1, H1-0, H1-2, H2AC6, H2AJ, H2AZ1, H3-3B, HACL2, HAS2, HDAC1, HEBP1, HECW1, HES1, HEXB, HEXIM1, HGF, HIC1, HIGD1B, HILPDA, HINT2, HLA-A, HLA-B, HLA-C, HLA-E, HMBS, HMG20B, HMGCR, HNRNPA0, HNRNPA1, HNRNPAB, HNRNPH2, HOOK2, HOXB2, HPSE2, HSD11B1, HSD17B10, HSP90AB1, HSP90B1, HSPA13, HSPA1A, HSPA1B, HSPB1, HSPB3, HSPB6, HSPB7, HTATIP2, HTRA3, HYAL2, HYOU1, ICAM1, ID1, ID2, ID3, IDH3B, IDH3G, IDI1, IER2, IER3, IER5L, IFI27L2, IFI35, IFIT5, IFITM2, IFITM3, IFRD2, IGDCC4, IGFBP4, IKBKE, IKBKG, IL12RB2, IL18R1, IL32, IL34, ILF2, IMP3, IMP4, IMPDH1, IMPDH2, INO80D, INSIG1, INSRR, INSYN2B, IRAK2, IRF1, IRF2BPL, IRGM, IRX3, ISG15, ISG20, ISOC1, ISOC2, ISYNA1, ITGA7, ITGAL, ITPRID1, JAGN1, JMJD6, JPT1, JTB, JUNB, JUP, KANK2, KANK3, KAT5, KAZN, KBTBD4, KCND3, KCNE4, KCNH1, KCNJ14, KCNJ6, KCNQ1, KCNV2, KDELR1, KDM6B, KIAA0930, KIAA2012, KIF4A, KLF10, KLHDC8B, KLHL25, KLHL31, KLHL5, KLHL9, KNG1, KPNA2, KRT10, LAMA4, LAMC2, LAMTOR1, LAMTOR4, LAMTOR5, LAPTM4A, LARP6, LDB3, LDHA, LDLR, LGALS1, LGALS2, LHFPL4, LINGO2, LIPG, LMAN1, LMAN2, LMF2, LMNA, LPCAT2, LRCH4, LRGUK, LRP1, LRP1B, LRP4, LRPAP1, LRRC23, LRRC59, LRRC9, LRRIQ1, LRRN4CL, LRRTM3, LRTM1, LSAMP, LSM1, LSM10, LSM12, LSM2, LSM3, LSM4, LSP1, LTBR, LY6E, LYG2, LYPLA2, LYSMD2, LYSMD3, M6PR, MAD2L1BP, MAD2L2, MAGED2, MAGEH1, MAN2A2, MAOA, MAP1LC3A, MAP3K19, MAPK3, MAPK4, MAPK7, MAPRE1, MARCHF1, MARCHF3, MARCKSL1, MAT2A, MATR3, MBD3, MCFD2, MCRIP2, MCRS1, MCTP2, MDGA2, ME1, MED19, MED31, MED9, MEDAG, MELTF, MFAP2, MGAT2, MGP, MGST1, MID1IP1, MIDN, MIEN1, MILR1, MKRN3, MLF2, MLST8, MMD, MMP14, MOB3A, MOB4, MON1A, MPDU1, MPG, MPP7, MRFAP1, MRGPRF, MROH2B, MRPL10, MRPL14, MRPL20, MRPL21, MRPL27, MRPL28, MRPL43, MRPL47, MRPL49, MRPL50, MRPL51, MRPL54, MRPL55, MRPS10, MRPS12, MRPS21, MRPS26, MRPS34, MRTO4, MS4A13, MSC, MSMO1, MT-ATP6, MT-CO1, MT-CO2, MT-CO3, MT-CYB, MT-ND1, MT-ND2, MT-ND3, MT-ND4, MT-ND5, MT-ND6, MT1E, MT1M, MT1X, MT2A, MTA2, MTCH1, MTHFR, MTSS2, MTX1, MUS81, MVD, MVP, MYBPC3, MYC, MYDGF, MYH13, MYH14, MYH4, MYH6, MYH7B, MYL6, MYL9, MYO10, MYO3B, MYOCD, MYRFL, MZT1, NAA60, NAB2, NABP1, NACA, NAMPT, NAPRT, NARS1, NAT9, NAV3, NAXE, NBL1, NCBP2AS2, NDRG2, NDRG4, NDUFA1, NDUFA2, NDUFA3, NDUFAF3, NDUFB1, NDUFB4, NDUFB7, NDUFC1, NDUFS2, NDUFS3, NDUFS5, NDUFS6, NDUFS7, NDUFS8, NEB, NEBL, NECAB3, NECTIN2, NELFE, NEU1, NEURL1, NEURL1B, NFKB2, NFYB, NGF, NGFR, NHERF2, NHP2, NID2, NIFK, NINJ1, NIP7, NIT2, NKD2, NLGN1, NLRC4, NMNAT2, NMRAL1, NMRK2, NOB1, NOCT, NOLC1, NOMO2, NOP10, NOP16, NOP53, NOS1, NOTCH1, NOVA1, NPC2, NPM1, NPPC, NPTX2, NQO1, NR1H2, NR4A1, NR4A3, NRBF2, NRG4, NRXN1, NT5C, NTRK2, NUAK1, NUCB2, NUDT16L1, NUP210L, NUPR1, NXT1, OAF, OAZ2, OCEL1, ODAD3, OLFM2, OLFML3, OOEP, OPA3, ORMDL2, ORMDL3, OS9, OSMR, OSR2, OST4, OSTC, OSTM1, OTUB1, OXA1L, P3H1, P4HB, PA2G4, PABPC1, PALMD, PAM16, PAMR1, PANX1, PAPPA2, PAXX, PBDC1, PCBD1, PCBP1, PCBP3, PCDH18, PCDH7, PCDHB15, PCNA, PCOLCE, PDC, PDE10A, PDE1C, PDE6C, PDGFRB, PDHB, PDIA3, PDIA4, PDP2, PDZK1, PEA15, PEBP4, PECAM1, PEF1, PES1, PEX16, PEX39, PEX5L, PFDN2, PFDN5, PFDN6, PFKFB2, PFN1, PGCKA1, PGD, PGF, PGM1, PGRMC1, PHB2, PHETA2, PHF23, PHF5A, PHGDH, PHKG2, PHLDB3, PIAS4, PIGH, PIGT, PIK3C2B, PIM1, PIM3, PIP4K2C, PIP4P1, PIP5K1B, PIR, PKDCC, PKM, PKN3, PKP2, PLA2G2A, PLAC9, PLAG1, PLAU, PLAUR, PLCB3, PLCD3, PLCXD3, PLEKHA7, PLEKHG6, PLEKHJ1, PLEKHO1, PLET1, PLIN2, PLIN3, PLIN5, PLK3, PLN, PLOD1, PLP2, PLPBP, PLPP7, PLPPR2, PLS1, PLTP, PLXNA1, PLXND1, PMVK, PNO1, PNRC1, PNRC2, POC1A, POLA2, POLD2, POLE3, POLR1F, POLR2C, POLR2E, POLR2G, POLR2J, POLR2K, POLR2L, POLR2M, POLR3GL, POMP, POP4, POP7, POR, POU2F3, POU5F1, PPA1, PPARG, PPARGC1B, PPFIA3, PPIA, PPIB, PPIF, PPIL1, PPL, PPM1G, PPP1CA, PPP1R14C, PPP1R15A, PPP1R15B, PPP1R16A, PPP1R18, PPP1R3C, PPP4C, PPT1, PQBP1, PRB2, PRDX1, PRDX4, PREB, PRELID1, PRICKLE1, PRICKLE3, PRKAA1, PRKCD, PRPF19, PRR13, PRXL2C, PSAP, PSMA4, PSMA7, PSMB1, PSMB3, PSMB4, PSMB5, PSMB6, PSMB8, PSMB9, PSMC3, PSMC4, PSMC5, PSMD2, PSMD4, PSME1, PSME2, PSMG1, PTDSS1, PTGES, PTGES2, PTGFR, PTGIR, PTGIS, PTMA, PTMS, PTP4A1, PTP4A3, PTPRD, PTPRO, PTPRS, PUF60, PYURF, R3HCC1, R3HDM4, R3HDML, RAB11B, RAB11FIP4, RAB13, RAB1B, RAB26, RAB29, RAB34, RAB3IL1, RAB5IF, RABAC1, RABGGTB, RABIF, RACK1, RAD23A, RALYL, RAMP1, RAN, RANGRF, RAPGEFL1, RARA, RARRES1, RARRES2, RASD1, RASGRP3, RASSF5, RASSF9, RBM24, RBM42, RBM8A, RBP1, RBX1, RCC1, RCN1, RCN3, RDH14, REEP1, RELA, RELB, RELL1, RERG, RET, RFK, RGMA, RGR, RGS7, RGS9, RHBDD2, RHBDD3, RHOC, RHOG, RHOT2, RIC3, RILP, RIPOR2, RIPOR3, RNASE4, RNF122, RNF181, RNF187, RNF212B, RNF24, RNF5, RNF6, ROMO1, RPL10, RPL10A, RPL11, RPL12, RPL13, RPL13A, RPL14, RPL15, RPL18, RPL19, RPL21, RPL22L1, RPL23, RPL23A, RPL24, RPL27, RPL27A, RPL28, RPL29, RPL3, RPL30, RPL31, RPL32, RPL34, RPL35, RPL35A, RPL36, RPL36AL, RPL37, RPL37A, RPL38, RPL4, RPL41, RPL5, RPL6, RPL7, RPL7A, RPL8, RPLP0, RPLP1, RPLP2, RPN2, RPP25, RPP25L, RPS11, RPS12, RPS13, RPS14, RPS15, RPS15A, RPS16, RPS17, RPS18, RPS19, RPS19BP1, RPS2, RPS20, RPS21, RPS23, RPS24, RPS25, RPS26, RPS27, RPS27A, RPS28, RPS29, RPS3, RPS3A, RPS4X, RPS5, RPS6, RPS6KB2, RPS6KL1, RPS7, RPS8, RPS9, RPSA, RRAD, RRAGA, RRP9, RSL1D1, RTL8A, RTRAF, RUVBL1, RWDD1, RXFP1, S100A10, S100A11, S100A16, S100A4, S100A6, S1PR3, SAMSN1, SAP18, SAT2, SATL1, SBDS, SCAMP2, SCAND1, SCARA5, SCD, SCD5, SCN5A, SCOC, SCRN2, SCUBE3, SDC3, SDC4, SDF2, SDF2L1, SDF4, SDHAF1, SDR39U1, SEC61A1, SEC61B, SEC61G, SELENBP1, SELENOK, SELENOM, SELENOS, SELENOT, SEMA3A, SEMA4B, SEMA4C, SEPHS2, SEPTIN9, SERF2, SERHL2, SERPINB8, SERPINE1, SERPINE3, SERPINF1, SERPING1, SERPINH1, SERTAD1, SERTAD3, SET, SETD9, SF3B5, SF3B6, SGK1, SH2D2A, SH3BGRL3, SH3BP2, SH3GL2, SH3PXD2A, SH3RF2, SHANK2, SHISA5, SHKBP1, SHMT1, SHMT2, SIGIRR, SIGMAR1, SINHCAF, SIRPA, SIRT6, SIVA1, SKP1, SLC12A7, SLC14A2, SLC17A9, SLC18A2, SLC19A3, SLC1A2, SLC22A3, SLC24A3, SLC25A1, SLC25A20, SLC25A25, SLC25A39, SLC25A5, SLC25A6, SLC27A4, SLC2A3, SLC2A6, SLC30A1, SLC35A2, SLC35A4, SLC35B1, SLC35B2, SLC35C1, SLC35F1, SLC35F4, SLC38A12, SLC38A2, SLC38A4, SLC39A1, SLC39A7, SLC3A2, SLC47A1, SLC4A2, SLC4A3, SLC50A1, SLC51A, SLC52A2, SLC5A9, SLC60A1, SLC66A1, SLC7A1, SLC7A5, SLC7A6, SLC7A6OS, SLCO2B1, SLCO5A1, SMC1B, SMC2, SMDT1, SMG6, SMIM10, SMIM15, SMIM3, SMIM30, SMPD1, SMYD1, SNAI2, SNAPC2, SNAPIN, SNRPB, SNRPB2, SNRPD1, SNRPD2, SNRPE, SNRPF, SNRPG, SNTG1, SNTG2, SNU13, SNX17, SNX32, SOCS1, SOCS3, SOX9, SPARCL1, SPCS1, SPCS2, SPDL1, SPDYE1, SPDYE2, SPDYE2B, SPDYE5, SPEG, SPHK1, SPHKAP, SPOCK3, SPRTN, SPSB2, SQSTM1, SRA1, SREBF1, SRF, SRGN, SRL, SRM, SRP14, SRP9, SRPRA, SRPRB, SRPX, SRSF2, SRSF3, SSNA1, SSR1, SSR2, SSR4, SSU72, ST3GAL4, ST3GAL5, ST6GAL2, ST8SIA1, STAB2, STARD8, STAT3, STEAP1B, STEAP4, STING1, STIP1, STK10, STK40, STOML2, STRAP, STUM, STX10, STX4, SUMO1, SUMO3, SUOX, SUPT4H1, SURF4, SUSD1, SYDE1, SYN3, SYT1, SYT2, SYVN1, TAF13, TAF6L, TAF9B, TAGLN2, TALDO1, TAX1BP3, TBCB, TBCC, TBX2, TBX20, TC2N, TCEAL1, TCEAL8, TCEAL9, TCF24, TCIRG1, TEAD2, TEAD4, TFR2, TFRC, TGFB1I1, THAP7, THBS2, THOC6, TICAM1, TIGAR, TIMM13, TIMM17A, TIMM17B, TIMM29, TIMM44, TIMM50, TIMM8B, TIMP1, TIMP3, TINAGL1, TINCR, TINF2, TIPE1, TKT, TLE2, TLE3, TLL1, TLNRD1, TM2D2, TM2D3, TM4SF1, TMA7, TMBIM6, TMCO1, TMED1, TMED2, TMED3, TMED9, TMEM100, TMEM101, TMEM115, TMEM132D, TMEM138, TMEM147, TMEM150C, TMEM160, TMEM176A, TMEM176B, TMEM18, TMEM208, TMEM214, TMEM216, TMEM258, TMEM33, TMEM45A, TMEM51, TMEM60, TMEM64, TMEM70, TMEM9, TMEM9B, TMSB10, TMSB4X, TMUB1, TMX1, TNFAIP2, TNFAIP6, TNFRSF12A, TNFRSF19, TNFRSF1A, TNFRSF1B, TNFSF14, TNIP2, TOB1, TOB2, TOE1, TOMM22, TOMM40, TOR3A, TOX2, TP53I11, TP53RK, TPBG, TPGS1, TPI1, TPM2, TPM4, TPMT, TPRKB, TRABD, TRAF7, TRAPPC1, TRAPPC2L, TRIB1, TRIM29, TRIM47, TRIM62, TRIP10, TRIR, TRMT1, TRMT10A, TRMT10C, TRMT112, TRMT6, TRPM3, TRPT1, TSEN34, TSKU, TSPAN11, TSPAN18, TSPO, TTLL12, TUBA1B, TUBB, TUBG1, TUFM, TUSC2, TWIST2, TXNDC17, TXNRD1, TYMP, U2AF2, UBA52, UBL4A, UBL5, UBQLN2, UBQLN4, UBTD1, UBXN1, UBXN11, UBXN8, UCK1, UFC1, ULK3, UNC50, UNC5D, UPP1, UQCC3, UQCC4, UQCR10, UQCRB, UQCRFS1, UQCRQ, URM1, UROD, USB1, USP39, USP5, USP50, UTP11, UTP3, UTP4, UXT, VASN, VASP, VAV1, VBP1, VCP, VDR, VEGFD, VEZF1, VILL, VMA12, VMA22, VMP1, VPS4A, VSIR, VWA1, VWC2L, VWCE, VWF, WARS1, WDR1, WDR3, WDR45, WDR74, WDR77, XBP1, XIRP2, XKR4, XPO5, YARS1, YBX1, YIF1A, YIPF3, YKT6, YRDC, ZC3H12A, ZDHHC9, ZFAND2B, ZFP36, ZFP36L1, ZFPL1, ZFTA, ZFTRAF1, ZNF22, ZNF281, ZNF385A, ZNF385B, ZNF513, ZNF589, ZNF593, ZNF622, ZNF668, ZNF672, ZNF703, ZNF90, ZNF93, ZNRD2, ZPR1, ZYX

Column: NIHMS1835045-supplement-Supp_table_45_15.xlsx-LMNA_control-Gene
Genes (156): A2M, ACOT11, ACYP2, ADAMTS10, ADCY9, ADGRG6, ADGRG7, AHDC1, AKAP13, ALCAM, ALOX15B, ARID1B, AUH, AXL, AZIN1, B4GALT1, CASS4, CCL3, CCL3L1, CCND3, CD163, CD83, CD99, CDC42EP3, CELF2, CERS6, CHKA, CHPT1, CLEC4E, CLTCL1, COL23A1, CPM, CSGALNACT1, CTDSPL, CTTNBP2, DAPK1, DEPTOR, DIPK2B, DNAI3, EGFR, EGR1, ELMO1, EVA1C, FAM117B, FAR2, FGD2, FKBP5, FMN1, FOSB, FOXN3, FOXO3, GAB1, GALNT2, GARNL3, GCLC, GCNT1, GLCCI1, GLIS3, GRB10, HCLS1, HECTD4, HERPUD1, HLA-DQA1, HLA-DQB1, HLA-DRA, HLA-DRB1, INSR, IRAK3, IRS2, JDP2, KIF13B, KLF7, KLF9, LAPTM5, LDLRAD4, LHFPL6, LRBA, MACROD1, MACROH2A1, MAN1A1, MERTK, MITF, MPPED2, MRC1, MS4A4E, MYO1E, NCOA3, NHSL1, NLRP3, NPPB, ODC1, OGFRL1, PALD1, PAPOLG, PDE3B, PDE7B, PDGFB, PDGFC, PDK4, PER1, PKP2, PRKCE, PRKCH, PSME4, PSTPIP2, PTEN, PTK2B, RAB31, RBMS3, RCAN1, RCSD1, RGS1, SDC2, SEC14L1, SFMBT2, SGK1, SH3BP5, SIAH2, SIRT5, SLC1A3, SLC40A1, SMAP2, SMARCA2, SNCAIP, SORT1, SPATS2L, SRGAP1, SRGAP2, SRGAP2B, ST6GALNAC3, TAMALIN, TBC1D16, TBXAS1, TCF12, TFCP2L1, TIPE3, TM6SF1, TMED8, TMEM237, TNFRSF21, TRAF5, TSC22D3, TXNIP, U2AF1, UGT2B4, VSIR, WASF2, WASHC2A, WNT5B, XG, ZBTB16, ZDHHC14, ZFAND5, ZNF189, ZNF512B, ZNF846

Column: NIHMS1835045-supplement-Supp_table_45_15.xlsx-PKP2_control-Gene
Genes (135): A2M, ACACB, ACOT11, ADGRG6, ALCAM, ALOX15B, APBA1, ARRDC2, AXL, AZIN1, CA8, CCDC146, CCND3, CD163, CDC42EP3, CEBPD, CELF2, CERS6, CGRRF1, CHKA, CLEC4E, COL9A2, CPM, CRISPLD2, CSGALNACT1, DACH1, DAPK1, DEPTOR, DOCK5, EGFR, ELL2, ELMO1, FAM117B, FAM174B, FAM177B, FAR2, FGD2, FGL2, FKBP5, FMN1, FOXN3, GAB1, GALNT2, GARNL3, GCNT1, GLIS3, GRB10, GREB1, HCLS1, HECTD4, HERPUD1, IMMP2L, INSR, KLF2, KLF4, KLF9, KMT5C, LDLRAD4, LHFPL6, LIMD1, LRBA, MAN1A1, MBOAT2, MDM2, MEGF9, MITF, MRC1, MS4A4A, MS4A4E, MTERF3, NBPF26, NCOA3, NHSL1, NUDT16, OGFRL1, P2RY12, P2RY8, PALD1, PDE3B, PDGFB, PDGFC, PDK4, PICALM, PMS1, PRKCE, PRKCH, PRUNE2, PSMA1, PSME4, PSTPIP2, PTEN, RCSD1, RGS1, SCML2, SESN1, SFMBT2, SH3RF1, SLC19A2, SLC1A3, SLC35E3, SLC40A1, SLITRK4, SMAP2, SMARCA2, SNX10, SORT1, SPTLC2, SRGAP1, SRGAP2, SRGAP2B, SRGAP2C, ST6GALNAC3, SUPT3H, TBC1D16, TBXAS1, TCF7L1, TFCP2L1, TIMP3, TNFRSF21, TRAF5, TSC22D3, TXNIP, UBALD2, VAPA, VSIR, WASF2, WASHC2A, YAF2, ZBTB16, ZBTB8A, ZDHHC14, ZFAND5, ZFP36L2, ZNF189, ZNF846

Column: NIHMS1835045-supplement-Supp_table_45_15.xlsx-PVneg_control-Gene
Genes (48): ADGRG6, ALCAM, ALOX15B, ARHGAP17, ARHGAP24, CA8, CCL3, CCL3L1, CCL4, CCL4L2, CCND3, CCT6B, CD36, CD83, CLEC4E, CPM, CSGALNACT1, DEPTOR, EGR1, EGR2, FAM177B, FKBP5, FOSB, GALNTL6, GLDN, GPR34, HS3ST2, MAN1A1, MITF, MS4A4E, MTSS1, NHSL1, NPPB, NR4A1, NR4A2, NR4A3, OGFRL1, P2RX7, P2RY12, PDGFC, PDK4, PRKCH, SLC1A3, SLC40A1, SLITRK4, SNX10, ZBTB16, ZC3H12C

Column: NIHMS1835045-supplement-Supp_table_45_15.xlsx-RBM20_control-Gene
Genes (45): A2M, ACACB, ACTA1, ADGRG6, ALCAM, ALOX15B, AREG, CCND3, CD163, CPM, CSGALNACT1, ELMO1, FAM117B, FKBP5, HECTD4, HLA-DRB1, INSR, KCNQ3, MAN1A1, MPPED2, NHSL1, NPPB, OGFRL1, PAPOLG, PDE3B, PDE7B, PDGFC, PDK4, PRKCE, PRKCH, PSMA1, PSTPIP2, PTPRG, SDC2, SLC1A3, SORT1, SRGAP1, ST6GALNAC3, TSC22D3, TXNIP, UTY, ZBTB16, ZFAND5, ZFP36L2, ZNF189

Column: NIHMS1835045-supplement-Supp_table_45_15.xlsx-TTN_control-Gene
Genes (96): ACTA1, ADGRG6, AIDA, AK4, ALCAM, ANKRD22, ANTXR1, ATG4A, CALCRL, CCND3, CCT6B, CD163, CD36, CD99, CDC42EP3, CERS6, CHKA, CLEC4E, CNTRL, CPM, CSGALNACT1, CTDSPL, CXCR4, DAPK1, DEPTOR, DLGAP2, ELMO1, EXOC3L2, FAM117B, FAM177B, FAR2, FGD2, FKBP5, FMN1, FOXN3, GAB1, GLIS3, GPR34, GRB10, GUCY2D, HECTD4, HERPUD1, HHIPL1, HIPK2, IMP3, INSR, KLF9, LDLRAD4, LHFPL6, MAN1A1, MEGF9, MRC1, MRPL44, MS4A4E, NCOA3, NHSL1, NPPB, NRIP1, OGFRL1, P2RY12, PALD1, PAOX, PDE3B, PDGFC, PDK4, PGBD2, PKP2, PPARGC1B, PRKCE, PSMA1, PSME4, PSTPIP2, PTEN, PTPRG, RCSD1, SLC1A3, SLITRK4, SMARCA2, SORT1, SRGAP1, SRGAP2, SRGAP2B, ST6GALNAC3, TBC1D16, TBXAS1, TCF7L1, TPM1, TSC22D3, TXNIP, VSIR, WASF2, WASHC2A, ZBTB16, ZDHHC14, ZNF189, ZNF846

Column: NIHMS1835045-supplement-Supp_table_17.xlsx-LMNA_control-Gene
Genes (1268): AADAT, ABAT, ABCA3, ABCA5, ABCC5, ABCC9, ABCG2, ABI3BP, ABLIM1, ABLIM3, ACADSB, ACOT7, ACOX3, ACSF2, ACSL1, ADAM23, ADAM32, ADAMTS13, ADAMTS3, ADAMTS8, ADAMTSL1, ADCY2, ADCYAP1R1, ADD3, ADGRA3, ADGRD1, ADGRG7, ADRA1B, ADSS2, AFAP1L2, AFDN, AFF3, AGMO, AGO2, AGPAT3, AGPS, AHCTF1, AHDC1, AHNAK, AIDA, AJAP1, AK5, AKAP11, AKAP13, AKAP7, AKT3, ALDH5A1, ALDH6A1, ALDH7A1, ALKBH8, AMOTL1, ANAPC10, ANAPC4, ANK2, ANK3, ANKRA2, ANKRD10, ANKRD28, ANKRD29, ANKRD31, ANKRD36C, ANKRD6, ANKS1A, ANKS1B, ANO1, ANO2, ANOS1, ANTXR2, ANXA3, ANXA4, ANXA5, AOPEP, AP4B1, APAF1, APBB2, APPL2, ARGLU1, ARHGAP10, ARHGAP18, ARHGAP21, ARHGAP22, ARHGAP26, ARHGAP33, ARHGEF26, ARHGEF28, ARHGEF7, ARID1B, ARL15, ARMC2, ARNT2, ARRDC2, ARRDC4, ASAP1, ASAP2, ASCC3, ATF7IP, ATG10, ATG2B, ATL1, ATOSA, ATP10A, ATP10D, ATP9A, ATXN1, ATXN7, ATXN7L1, AUH, AUTS2, AXIN1, B3GALNT2, B3GLCT, BABAM2, BACH2, BBS2, BBS9, BCKDHB, BCL2L11, BCL7A, BCLAF3, BDH2, BEND7, BICC1, BICD1, BICRAL, BLTP1, BMP2, BMP2K, BMP4, BNIP3L, BOC, BOD1, BOD1L1, BPHL, BPTF, BRD1, BRI3BP, BTBD8, BTBD9, BTN3A3, BTRC, C14orf132, C18orf54, C1orf21, C2CD3, C2CD5, C2orf92, C5, C9orf153, CAB39L, CACHD1, CACNA1C, CADM1, CADPS2, CAPN10, CARMIL1, CARNMT1, CASK, CASP6, CASTOR2, CAT, CATSPER2, CCDC102B, CCDC171, CCDC180, CCDC191, CCDC28A, CCDC30, CCDC68, CCDC7, CCDC88A, CCDC92, CCDC93, CCN2, CCND3, CCNG2, CCNY, CCSAP, CD109, CDC14A, CDC42BPA, CDH11, CDH13, CDHR3, CDK14, CDK15, CDK6, CDKL1, CDYL, CDYL2, CELF2, CENPC, CENPE, CEP112, CEP120, CEP192, CEP290, CEP350, CEP43, CEP44, CEP57L1, CEP83, CEP95, CEP97, CERS6, CFAP44, CFAP70, CFAP96, CFH, CFLAR, CHADL, CHD6, CHIC2, CHST3, CHST7, CILK1, CLASP1, CLMN, CMYA5, CNBD1, CNIH3, CNKSR2, CNKSR3, CNOT6L, CNTRL, COBLL1, COL16A1, COL21A1, COL22A1, COL4A1, COL4A2, COL4A3, COL4A4, COL5A2, COL6A6, COL7A1, COL8A1, COLEC12, COLGALT2, CORIN, CP, CPEB2, CPED1, CRACD, CRACR2A, CRADD, CREBRF, CRIM1, CRISPLD1, CRPPA, CRTC2, CRYBG3, CRYGS, CSAD, CSGALNACT2, CSNK1G1, CSNK1G3, CSRNP2, CSRNP3, CTBP2, CTDSPL, CTIF, CTTNBP2, CUL4B, CXCL13, CYP19A1, DAAM2, DAPK1, DCAF6, DCBLD2, DCDC2C, DDAH1, DDX17, DDX31, DDX59, DDX60, DDX60L, DENND1A, DENND4C, DENND6B, DERA, DGKE, DGKH, DHRS4, DHX40, DHX58, DIAPH1, DICER1, DIP2C, DIXDC1, DLD, DMGDH, DMTF1, DNAAF11, DNAAF5, DNAAF9, DNAI4, DOCK1, DOCK11, DOCK5, DOCK9, DOK5, DOK6, DOP1A, DPYD, DPYSL3, DROSHA, DSCC1, DST, DTX4, DUOXA1, DUSP19, DYNC1I1, DYNC2LI1, DYRK2, DZIP1, DZIP3, E2F3, EAF2, ECHDC2, EDIL3, EED, EEF1A2, EEF2K, EEIG2, EFCAB11, EFCAB6, EFHD1, EFR3A, EGFR, EIF4E3, ELAPOR2, ELF1, ELP1, EMILIN3, ENC1, ENKD1, ENOX1, ENOX2, ENPP1, EP400, EPC2, EPG5, EPHA3, ERAP2, ERCC6, ERGIC1, ERRFI1, ESR1, ESYT2, ETV5, EVC, EVC2, EVI5, EVL, EXOC3, EXOC6, EXT1, EZH1, FAAH2, FAIM, FAM111A, FAM117B, FAM120B, FAM13A, FAM156A, FAM78B, FARS2, FAT4, FAXDC2, FBF1, FBXL2, FBXL20, FBXO31, FBXO38, FBXO42, FBXO8, FBXW8, FCHO2, FCHSD2, FEM1C, FGD4, FGD5, FGF14, FGFR1OP2, FHIT, FIGN, FKTN, FLI1, FLRT2, FMNL2, FMNL3, FMOD, FMR1, FNDC1, FNIP2, FOSB, FOXN3, FOXO1, FOXO3, FOXP1, FREM1, FRRS1, FRZB, FSD1L, FSTL1, FUT8, GAB1, GABBR1, GALC, GALM, GALNT18, GALNT7, GALR1, GAMT, GANC, GAREM1, GATA6, GATAD1, GCNA, GDF6, GEMIN5, GEMIN8, GEN1, GHR, GLCCI1, GLDN, GLI3, GLIPR1L2, GLIS1, GLIS3, GLRX, GLS, GLT8D2, GLYATL2, GNA11, GNAI1, GNB5, GNG12, GNRH1, GOLGA6L10, GOLGA6L9, GOLGA8A, GOLGA8B, GOLGA8N, GOLGB1, GOLM1, GPCPD1, GPR137B, GPR137C, GPR161, GPR39, GPRASP1, GPSM1, GPT2, GRB10, GREB1, GRIA1, GSDME, GTF2A1, GUF1, GULP1, HACE1, HAPSTR1, HBA2, HBB, HBP1, HDX, HEATR6, HECA, HEG1, HERC1, HERC3, HERC5, HERC6, HERPUD2, HEY1, HHIPL1, HLF, HLTF, HMBOX1, HMGCLL1, HOXB3, HP1BP3, HPS3, HSD17B4, HTR4, HTT, HYKK, ICA1L, ICE1, IDS, IFT140, IFT54, IFT74, IGF1R, IGSF10, IGSF9B, IKZF2, IKZF5, IL16, IL17RD, IL1RAPL1, IMMP2L, IMPA1, INPP4A, INPP5A, INTS1, INTS3, INTS7, INTU, IP6K2, IPO11, IQGAP2, IQSEC3, IQUB, IRAK3, IRF3, IRS1, IRS2, ITGA1, ITGA2, ITGB5, ITGB8, ITPK1, ITPR1, ITPR3, IVNS1ABP, JAK1, JAK2, JAM3, JARID2, JCAD, JHY, JMY, JRK, KALRN, KANK1, KANTR, KAT2B, KAT6B, KATNAL1, KBTBD12, KCNMA1, KCNMB4, KCNQ3, KCNT2, KCTD1, KCTD18, KCTD3, KCTD8, KDM1A, KDM3A, KDM4B, KDM5A, KDM6A, KIAA0586, KIAA0753, KIAA0825, KIDINS220, KIF13A, KIF13B, KIF24, KIF3C, KIF5C, KIRREL3, KITLG, KLC1, KLF12, KLF15, KLF2, KLF3, KLF7, KLF8, KLHL2, KLHL24, KLHL29, KLHL3, KNTC1, LAMA2, LAMA3, LAMB1, LAS1L, LATS2, LCA5, LCAT, LDB1, LDLRAD4, LEMD3, LENG8, LEPR, LGR5, LHFPL2, LHFPL6, LIN7A, LMF1, LMLN, LMO7, LONRF2, LRCH1, LRIG3, LRMDA, LRP12, LRP6, LRRC17, LRRC34, LRRC37B, LRRCC1, LRRK2, LTBP2, LTC4S, LTN1, LURAP1L, LZTS3, MACF1, MAFK, MAGI2, MALRD1, MAMDC2, MAML3, MAN1A1, MAP1B, MAP2, MAP2K4, MAP3K3, MAP3K4, MAP3K6, MAP4, MAP4K3, MAP4K5, MAP6, MAPK8, MARCHF8, MARF1, MASP1, MBNL1, MBNL3, MBOAT2, MBTPS1, MCC, MCM6, MDFIC, MED13L, MED14, MED27, MEF2A, MEGF6, MEOX2, MERTK, METTL15, METTL24, METTL25, METTL4, MFAP5, MGMT, MID2, MINDY3, MIOS, MIPEP, MIPOL1, MIS18BP1, MLLT3, MME, MMP17, MMUT, MNT, MOB3B, MORC2, MPDZ, MPHOSPH6, MRAP2, MRC1, MRPS31, MRTFA, MSANTD2, MSH2, MSS51, MTM1, MTMR1, MTMR10, MTMR12, MTR, MTSS1, MTURN, MTUS1, MTX2, MVB12B, MXD4, MXI1, MXRA7, MYCBP2, MYEF2, MYH10, MYO15B, MYO1D, MYO1E, MYO9A, N4BP2, N4BP2L1, NAALADL2, NAB1, NADK2, NAF1, NAP1L1, NAP1L4, NBEA, NBPF12, NBPF9, NCAM1, NCBP3, NCK2, NCKAP5, NCKIPSD, NCOA2, NDC80, NDRG1, NDUFAF6, NECTIN3, NEDD4, NEK11, NEK3, NEK7, NEO1, NFASC, NFATC2, NFYA, NHS, NHSL1, NIBAN1, NIN, NKAIN3, NLRP1, NME5, NMNAT3, NOSTRIN, NOX4, NPAS3, NPDC1, NPFFR2, NPHP1, NPIPB5, NPPB, NR1D2, NRCAM, NREP, NRG1, NRIP1, NRK, NRXN3, NT5DC3, NTM, NTRK3, NUBPL, NUMBL, NWD1, OGA, OGFRL1, OGT, OSBPL6, OSBPL8, OSBPL9, OTUD7A, OTULIN, OXCT1, PABPC1L, PACRGL, PACSIN2, PAM, PAPLN, PAPPA, PAPSS1, PARD3, PARD3B, PARP11, PARP15, PARP4, PAXBP1, PBX3, PC, PCCB, PCDH9, PCM1, PCMTD1, PCMTD2, PCNX2, PCOLCE2, PCSK5, PCSK6, PDCD4, PDGFA, PDGFD, PDLIM1, PDP1, PDS5A, PDZD2, PDZRN4, PEAK1, PELI2, PENK, PER1, PGR, PHACTR1, PHC1, PHF21B, PHIP, PHKA1, PHLDA1, PHLPP2, PI16, PIGZ, PIK3C3, PIK3CA, PIK3R1, PIP4K2A, PITPNM2, PIWIL4, PKN2, PLA2R1, PLAGL1, PLB1, PLCB4, PLCE1, PLCL2, PLEKHA1, PLEKHA2, PLEKHH2, PLGRKT, PLSCR4, PLXDC2, PLXNA2, PNMA2, PNPLA7, POC1B, PODN, POLA1, POLE, PPIL6, PPM1B, PPM1K, PPP1CB, PPP2R1B, PPP2R2A, PPP4R1, PPP6R3, PRDM11, PRDM8, PRELID2, PREX2, PRICKLE2, PRIMA1, PRIMPOL, PRKAG3, PRKAR1B, PRKAR2B, PRKCE, PRKCH, PRKX, PRMT7, PROSER2, PRR16, PRR5, PRRC2C, PRTG, PSTK, PTAR1, PTBP2, PTCH1, PTEN, PTGR3, PTK2B, PTPDC1, PTPN13, PTPN14, PTPN21, PTPN3, PTPN9, PTPRF, PTPRG, PTPRM, PTPRT, PTPRU, PUS10, PWWP3B, PXDC1, PXDNL, PYROXD2, QPCT, QSER1, QTMAN, RAB11FIP2, RAB11FIP3, RAB40B, RAB8B, RABEP1, RAD18, RAD51B, RADIL, RAI2, RALBP1, RALGPS2, RANBP17, RAPGEF2, RAPGEF5, RARB, RASA2, RASAL2, RASL11B, RASSF2, RB1CC1, RBM12B, RBMS1, RBMS3, RBPMS, RCBTB2, REPS1, REPS2, RERE, RFNG, RFTN2, RFX3, RGCC, RGL1, RGS11, RGS7BP, RHOBTB3, RIMKLB, RIMS1, RMDN2, RMND5A, RNF115, RNF130, RNF144A, RNF150, RNF217, RNGTT, ROR1, RORA, RPE, RPGR, RPGRIP1L, RPS6KA2, RPS6KA6, RSRP1, RTTN, RUFY3, RYBP, RYR3, SAMD5, SAMD9L, SAP25, SAP30, SCFD2, SCUBE2, SEC31B, SEMA6C, SENP7, SEPTIN11, SERTAD2, SESN1, SESN3, SETD3, SETDB2, SEZ6L, SFRP4, SFXN5, SGIP1, SH3BGRL2, SH3RF3, SH3YL1, SHANK3, SHC2, SHE, SHISA6, SHOC1, SHROOM1, SHROOM3, SHROOM4, SIN3B, SIPA1L1, SIPA1L2, SIRT5, SKI, SKP2, SLAIN2, SLC10A7, SLC12A6, SLC15A2, SLC1A4, SLC22A15, SLC25A27, SLC25A28, SLC25A40, SLC25A45, SLC35D1, SLC35D2, SLC36A1, SLC38A6, SLC39A10, SLC41A2, SLC43A1, SLC44A1, SLC44A5, SLC45A1, SLC46A3, SLC4A8, SLC66A2, SLC9B1, SLITRK4, SLK, SLX4IP, SMAD7, SMAD9, SMARCA1, SMARCAL1, SMARCC1, SMC6, SMCHD1, SMCO4, SMOC2, SMYD3, SMYD5, SNCAIP, SNX24, SNX30, SOCS2, SORBS1, SORL1, SORT1, SOS2, SOX13, SOX5, SOX8, SP4, SPATA18, SPATA6, SPATA9, SPECC1, SPEF2, SPIN1, SPINK13, SPIRE1, SPOPL, SPRED1, SPRED2, SRBD1, SSH1, SSX2IP, ST8SIA4, STARD5, STIM1, STK17B, STK24, STK36, STK38, STK39, STRIP1, STS, STXBP5, SUCO, SULF1, SULT1C4, SUPT3H, SUSD4, SVEP1, SVIL, SVIP, SYNE1, SYNE2, SYNPO2, SYT17, SYTL4, TAB3, TACC1, TAF4, TAF4B, TAFA5, TANC2, TAPT1, TARBP1, TASOR, TBC1D1, TBC1D12, TBC1D15, TBC1D19, TBC1D32, TBC1D5, TBC1D9, TBC1D9B, TBCK, TBX15, TCP11L2, TDP1, TDRD10, TDRD7, TENM4, TENT4A, TESK1, TESPA1, TET2, TFDP2, TGFB2, THBS4, THSD4, TIAM1, TIPARP, TIPE3, TLCD4-RWDD3, TLN2, TLR5, TM7SF3, TMEM131L, TMEM132C, TMEM144, TMEM44, TMEM50B, TMEM8B, TMPO, TNIK, TNS3, TOP2B, TOP6BL, TOR1AIP1, TP53INP1, TPD52L1, TPP2, TRAF5, TRIM22, TRIM23, TRIM73, TRIO, TRMT1L, TRPC1, TSC22D1, TSC22D2, TSC22D3, TSHZ1, TTC12, TTC21A, TTC21B, TTC28, TTC39B, TTC39C, TTC7B, TTC8, TTLL7, TUB, TUBGCP3, TXNL4A, TXNRD3, UACA, UBALD2, UBAP2, UBE2E2, UBE2Q2, UBN2, UBR5, UGGT2, ULK1, ULK2, UNC13B, UPRT, URI1, USP12, USP24, USP38, USP40, USP46, USP51, USP53, USP54, UST, UTP25, UTRN, UVSSA, VAV3, VIPR2, VPS41, WARS2, WASF2, WASL, WDFY2, WDFY3, WDR19, WDR27, WDR35, WDR48, WEE1, WIPF3, WNT9A, WWC2, XG, XPO1, XPO7, YPEL1, YPEL2, YTHDC1, ZBED8, ZBTB10, ZBTB16, ZBTB20, ZBTB41, ZBTB8A, ZC2HC1A, ZC3H12B, ZC3HAV1L, ZCCHC2, ZDHHC21, ZFAND5, ZFAT, ZFHX2, ZFHX3, ZFHX4, ZFP28, ZFP90, ZFPM1, ZMAT1, ZMYND11, ZNF117, ZNF133, ZNF14, ZNF142, ZNF229, ZNF235, ZNF236, ZNF263, ZNF280D, ZNF283, ZNF304, ZNF326, ZNF334, ZNF337, ZNF347, ZNF365, ZNF382, ZNF385D, ZNF407, ZNF420, ZNF438, ZNF439, ZNF441, ZNF442, ZNF470, ZNF471, ZNF510, ZNF512B, ZNF516, ZNF518A, ZNF528, ZNF532, ZNF571, ZNF577, ZNF608, ZNF610, ZNF618, ZNF667, ZNF678, ZNF704, ZNF726, ZNF727, ZNF737, ZNF780B, ZNF782, ZNF783, ZNF793, ZNF827, ZNF844, ZNF98, ZRANB1, ZSWIM6
